Gene lists read by software from the paper's tables and supplementary files (Rummagene). Names were converted to human gene symbols, whatever the organism studied; row order is not kept.

Genes (18): APPL1, BLK, CISD2, DCAF17, GATA4, GCK, KLF11, LMNA, NEUROD1, PAX4, PIK3R1, PPARG, PPP1R15B, RFX6, TRMT10A, WFS1, ZBTB2, ZFP57
Column: DataSheet1.docx-0-Gene_name

Genes (17): ABCC8, AKT2, CEL, DNAJC3, DYRK1B, GATA6, HNF1A, HNF1B, HNF4A, INS, INSR, KCNJ11, PAX6, PCBD1, PDX1, PLIN1, SLC29A3
Column: DataSheet1.docx-0-Gene_name_1

Paper: PMC11693586
